Paper: PMC2556780
Gene lists read by software from the paper's tables and supplementary files (Rummagene). Names were converted to human gene symbols, whatever the organism studied; row order is not kept.

Column: jem2052251.nxml--Gene
Caption: by CD8+ cytotoxic T cells (38). MMP9, which is strongly up-regulated in L&H cells (**Table III**)  Immunohistochemical expression of genes with higher transcript levels in L&H than in GC B cellsCTSBMMP9MMP12LGALS3IL21REOMESp-STAT1
Genes (50): ABCC1, ALAS1, ALPK2, C1orf54, CD2, CD79B, CHIT1, CTSB, CTSK, CTTN, CYP27B1, DRAM1, EGR2, EOMES, FCRL2, FPR1, IGF2R, KISS1R, LMNA, MAF, MMP12, NIBAN3, NPC1, NPL, PLA2G2D, PLA2G7, PLIN2, PNKD, PRKCZ, PTGDS, RAB42, RASGEF1A, RGS4, RTN4, SCARB2, SCPEP1, SERPING1, SLC1A3, SLC26A11, SLC31A1, SNX20, SQSTM1, TCL1A, TMEM163, TPCN2, TPD52L1, UBD, VCAM1, VPS37C, ZBED2

Column: jem2052251.nxml--Gene_name
Genes (6): CTSB, EOMES, IL21R, LGALS3, MMP12, MMP9
